Paper: PMC5842026 (part 2 of 2)
Gene lists read by software from the paper's tables and supplementary files (Rummagene). Names were converted to human gene symbols, whatever the organism studied; row order is not kept.

Column: mmc4.xlsx-HIC1KD_DE_72h-Gene_symbol
Caption: [FDR] < 0.05, indicating that HIC1 is a major regulator of iTreg cell priming (**Table S3**)  Table S3. HIC1 Knockdown DE Genes and the TFBS on Their Promoters, Related to Figure 3
Genes (379): HSPA1B, PTGR1, EDN1, RNF19A, IL9R, H2BC12, ELAPOR1, FMOD, CD69, RAB31, CHD7, LTA, PRR33, IL23A, RAMP1, GPR18, ZSWIM6, EPDR1, PNMA8A, CEACAM21, HLA-DRA, ENC1, PTGER2, RNF213, STARD4, TNIP3, MAP7, OSBPL6, JAKMIP1, CSF2, TNFSF11, SLC2A3, CTNNA1, GPR171, MACF1, DIRAS3, IGFBP4, FBP1, TIGIT, TRIB2, GLS2, CLEC2B, LRFN3, IL33R, RUMY3, OTUD1, PLAT, FOSL2, MT1E, STX1B, CARD9, SESN1, GSTA4, TMEM50B, AKAP12, FBXW11, CXCR6, SMG6, PLEKHH3, CD80, CHN1, CALCRL, SPRY1, GNAI1, TMEM156, HPGDS, OXCT2, KDM6B, SRSF8, CCL20, SLAMF7, HLA-DRB5, FAM43A, MAL, CCL3, NR4A2, CD40LG, NPDC1, ZNRF1, GPR25, CPT1A, HLA-DPB1, P4HA1, PPFIBP1, PTGIR, PDE4A, SIPA1L2, AIM2, BMERB1, CXCL8, TGFBR3, CXCR3, DACT3, PLAAT3, AHI1, TMCC2, TIPE3, CPM, MAF, KIF26B, IFNG, PHTF2, PRRX2, RGCC, TMOD2, PLN, PHLDA3, PIP5K1B, TCEAL3, ALDH1L2, GIPR, RFC1, FBXO27, ITPKA, IL23R, PHLDA1, SNX9, G0S2, CSF3R, MCOLN2, HRAS, PDCD1, SMOX, CLIP2, DMD, CIITA, PDE7B, BATF, RHOB, SLC12A8, CAVIN3, MYO1E, ANXA1, THBS1, CCR2, CD160, KLRC1, STMND1, H2BC11, PRKCA, KANK3, TET2, SANBR, EPHA1, ME3, CXCL9, CSGALNACT1, SRD5A3, MSI1, KLRD1, COL6A2, ETV4, PDE6G, RASGEF1B, TSPAN18, ITPRIPL2, ICAM5, VIPR2, CDK5R1, CDH1, IL1R2, CCNB1IP1, TSPAN2, PRSS23, IRF8, PHLDB2, EDA2R, IGF2BP2, PHACTR2, MBNL2, TNFRSF9, CCL22, PDE9A, MARCHF3, SERPINB9, CC2D1B, ECHDC3, CD8B, ITGAX, LPAR6, NR1H3, TSPAN4, CD200, GPR68, CYP2S1, INAVA, RBMS3, DPY19L2, LAT, FOXA1, MAT2A, AFDN, FGFR1, MAPRE2, GEM, TNFSF10, HSD11B1, RASAL1, NUAK2, CD70, KLK1, COL1A2, DUSP2, TFPI, ACP5, ETV7, NFIL3, ARHGEF40, CEND1, IL4I1, MTSS1, CRADD, LAIR2, MRC2, TNFRSF10B, HVCN1, NCOA5, TNS3, PLA2G2C, MT2A, GSDMA, GRAP2, IL18RAP, GZMB, TBC1D8, CTH, CCDC50, LMCD1, LAG3, IRAG2, NRP2, SHF, STARD8, FAM111B, GNG8, PROCR, MAST1, PSPH, CRIM1, ETV3, PTGER3, KRT79, SIAH2, TPK1, TSPAN15, WDFY4, MRPS22, SRSF2, APLP1, APOD, SRGAP3, PRCP, BSPRY, SHC4, CTSW, NUDT7, TIAM1, NCF2, STAP1, CYB5R2, GPR65, NIBAN2, ZNF704, TEAD4, NAMPT, CSF2RB, NEBL, REL, ZC3H12B, XCL1, PGGHG, FLVCR2, EPS8, CTLA4, MCTP1, TSPAN13, SNX30, ISM1, FLT4, PLIN2, SPRY2, LYPD3, H2AC6, TCP11L2, CLNK, PREX1, PCDH12, SAMD11, SRGN, HACL1, NTRK1, SPINT1, KCNH4, EGR1, ABAT, SLAMF6, KLRC2, ASIC1, INTS6L, ERN1, SEMA4A, AFAP1L2, SPATA32, HLA-DRB1, HLA-DPA1, HERC5, EPOP, EVI2A, CAPN2, MYO1D, PKNOX1, ZC3H12C, GPR87, ANTXR2, LRRC8B, TPRG1, ABCD2, PHEX, TRAM2, IFIT3, DUSP5, NR4A3, CCR5, NCR3, CTSH, PLS3, DAPK1, XCL2, EGR2, TNFSF4, PMP22, FOSB, ADAMTS7, LRIG1, CKB, CAMK2D, CSRP2, GNG4, NR4A1, CIMIP2B, CD83, IQGAP2, RASGRF2, ADPRH, GMPR, ARRB1, KIAA0513, SYK, TUBB4B, EGR3, LAMB3, RTN2, ZMAT3, MSANTD2, CREB3L3, TGIF1, KBTBD8, IL2, DYNLL1, CMTM1, PLXNB2, SLC27A2, NCR3LG1, ICOSLG, ADAM19, SMAD3, PDLIM1, GSDME, ZNF80, PPP1R14A, CYP1B1, SPINK2, SYTL2, FAAH, PLEKHA7, NARS2, RORC, SPSB1, LHFPL6

Column: mmc4.xlsx-tfbs_48h_dn-Factor_name
Caption: [FDR] < 0.05, indicating that HIC1 is a major regulator of iTreg cell priming (**Table S3**)  Table S3. HIC1 Knockdown DE Genes and the TFBS on Their Promoters, Related to Figure 3
Genes (57): MAFG, NR4A1, CEBPB, CUX2, ELK4, XBP1, NFAT5, CREM, ETV6, RXRA, ZNF219, ETV3, IRF7, EGR3, E2F2, GLIS2, SOAT1, HIF1A, PLAG1, POU2F1, MAF, GTF2IRD1, EPAS1, GRHL1, RFX2, NFIX, NR4A2, STAT6, RARG, SMAD5, NFE2L2, STAT1, KLF3, STAT3, GTF2I, NFKB1, FLI1, EGR1, MAFF, HIC1, NR3C1, TFEB, ZBTB14, BHLHE40, HES1, RUNX1, ZBTB7B, MYC, ETV7, TP53, REST, ATF3, PPARA, DBP, JUNB, STAT5A, BCL6

Column: mmc4.xlsx-tfbs_72h_up-Factor_name
Caption: [FDR] < 0.05, indicating that HIC1 is a major regulator of iTreg cell priming (**Table S3**)  Table S3. HIC1 Knockdown DE Genes and the TFBS on Their Promoters, Related to Figure 3
Genes (36): REST, JUNB, GTF2IRD1, EGR1, ZNF219, GTF2I, FLI1, ZBTB14, JUN, NR4A2, POU2F1, NFIX, HES1, MAFG, NFKB1, RFX1, BCL6, GRHL1, ATF3, E2F2, TP53, MYC, EPAS1, KLF3, HIF1A, SMAD5, IRF9, XBP1, MAF, STAT3, PLAG1, NFE2L2, HIC1, EGR3, MYBL1, STAT4

Column: mmc5.xlsx-HIC1_directTargets_48h-Gene_symbol
Caption: two replicates (irreproducibility discovery rate [IDR] analysis [Li et al., 2011], q < 0.1; **Table S4**)  Table S4. HIC1 ChIP-Seq Data, Related to Figure 4
Genes (372): CES4A, TNFRSF4, DENND3, GPR183, TMPRSS6, TNFSF4, GDF10, TAGAP, MPZL3, KIF7, CBLB, MFNG, CTHRC1, CXCL13, TNFSF10, FCHSD2, APOL3, CXCR3, FRAT1, CAPG, DUSP2, PDLIM1, MYOF, P2RX5, CD84, EHD3, GPR25, IL23R, SOCS3, HVCN1, SYTL1, CDK5R1, APOBEC3G, FAM184A, PTGIR, TNFRSF8, PBX4, ECHDC3, PDGFA, ERCC6, SIPA1L3, TREML2, TMEM200A, INPP5D, DUSP16, WSB1, FIGNL1, ABCA2, TESC, MTSS1, ZNF438, C1QTNF6, PLAC8, CD9, TMEM71, KAT2B, SEC31B, ID2, CRYL1, SYTL2, HELZ2, MAF, RASGRP2, FRMD4B, CST7, FASLG, SRGN, CSF2RB, F11R, PDK3, GRAP2, PARP4, GRAMD1B, PSME1, GALM, SYNJ2, KRT79, SBK1, CREM, GAL3ST4, B3GALNT1, SNN, CLIC4, CD80, KIF26B, B4GALNT4, TNFRSF11A, IL12RB2, CXXC5, ITGAM, ANKRD55, DUSP4, MCOLN2, NFKBIZ, PLXNA1, CSF2, TNS3, TRANK1, MICAL1, RAB31, PLAT, PALD1, PLEKHA2, PREX1, OSM, WBP1L, NFATC1, LEPROT, PIM1, KIAA1671, SLA, PTK2, ETV4, C12orf75, PHF11, FAM174B, LTBP3, SIGLEC12, TNFSF8, CD70, GSDME, KIT, TEP1, CTSB, N4BP3, P2RY8, UCP3, ADAM19, DLG4, HPGD, MT2A, SNX9, GNA15, SOX4, CYP1A1, LAT, REC8, FADS1, NEBL, C7orf57, RASAL1, CHST7, UBASH3A, MEF2D, SFMBT2, FLOT1, ANKRD36, CHD7, HIPK2, LRCH4, CCR5, LDLRAD4, SLAMF7, COL6A3, IFIT3, GNAI1, PMPCA, CYP1B1, TGFBR2, SAMD4A, PTPN14, DSTYK, TXK, LAMP3, PRAG1, FYB1, NRP2, RCN3, UBE2E3, NOTCH2, GALNT3, DBN1, SHC4, TNFSF11, PEMT, BCL11B, SOCS2, MYCBP2, DAPK1, RIMS3, IRF8, DRAP1, PDCD1, CTLA4, FAM3C, TRIB2, RAB37, CHST2, PTP4A3, HRH2, FGGY, CPT1A, ATXN1, PTGFRN, CAVIN3, GNB1L, PDXK, PLP2, ABCC1, NCR2, SPRY1, CPXM1, SNX33, AHCYL2, ATF3, C9orf72, SOAT2, MRC2, ANXA2R, CISH, JAG2, APOD, SMG6, NIBAN1, TBKBP1, SCARB1, ZNF563, TRIB1, FBXO48, ROR1, LRIG1, CYP2R1, TRADD, ICAM3, KCNK5, PRKCB, POLI, MYO1E, IDH2, CORO2A, SYTL3, PLIN2, APOBEC3H, ZP3, GRAMD4, CD109, SEC14L1, LFNG, CRAT, CEMIP2, RAB38, FAM107B, COL27A1, IL16, IQGAP2, COL6A2, SMAD3, EPDR1, RASGRP1, GBE1, NCF4, GALNT10, CBS, CDKN2C, KIF21B, POU2F2, RORC, SPSB1, STN1, S100A6, GNG2, IFI6, TCEA2, DUSP22, CAPN2, CIITA, ZBTB26, GPR87, FOSL2, SNX20, G0S2, NRGN, MAP3K1, PARVG, HK2, SCAMP5, RHOU, NCOA7, IL10RA, FSCN1, SOCS1, FOXP3, HASPIN, HSD17B8, N4BP2L1, CXorf38, NAB1, LAIR1, ASRGL1, LIPA, BTD, DDHD2, AGO2, OASL, ANP32A, COL5A2, GNG4, SLC16A5, ZNF775, FOSL1, INAVA, ELMO1, HSPB1, ZNF367, SVIL, CSGALNACT2, CHCHD10, SLC25A44, NIPAL4, CPNE2, PPP1R2, PTGER4, CXCR6, IFI44L, GSDMB, ZDHHC23, DPP4, CCL20, CCR2, VAMP1, STK39, GMPR, BCL3, MEOX1, THBS1, MARCKS, RNF166, PPP1R3F, APOBEC3D, ZNF33A, BCOR, SH2B3, ATG16L2, RFFL, TNIP3, EGR2, TMCC2, IRF4, TJP2, SCARB2, ZFP36, DAPP1, KSR1, EBI3, GPR171, BIRC3, F5, RRP12, IGF2BP3, GLIPR2, SLC16A10, PLS3, FLVCR2, TGFBR3, APOBR, SCD, NIBAN2, ZC3H12C, CSGALNACT1, ITGAE, PARP15, IL1RN, IL4I1, PRF1, FBXW11, PTGER2, TOX2, PATL2, SMOX, SPTBN5, QSOX1, RMI2

Column: mmc5.xlsx-HIC1_directTargets_72h-Gene_symbol
Caption: two replicates (irreproducibility discovery rate [IDR] analysis [Li et al., 2011], q < 0.1; **Table S4**)  Table S4. HIC1 ChIP-Seq Data, Related to Figure 4
Genes (147): MTSS1, FGFR1, G0S2, KRT79, GSDMA, ADAM19, ITPKA, DUSP2, BATF, CAPN2, MYO1E, PLXNB2, EGR2, SAMD11, IL23R, MRC2, CAVIN3, RASGEF1B, NR4A2, ME3, TNFRSF9, SHC4, GEM, THBS1, SMG6, FBXW11, CCR2, CD83, ZMAT3, LAG3, LAMB3, PDCD1, GSDME, PREX1, RORC, MT2A, INAVA, TGFBR3, NR4A1, GNG4, ETV4, PLS3, CAMK2D, GPR87, SRGN, LRFN3, EPOP, CD70, CLNK, IFNG, ZC3H12C, SPRY1, PTGIR, RAB31, MBNL2, SIAH2, STARD8, OXCT2, TIAM1, PHLDA1, NTRK1, LTA, CDH1, APOD, GSTA4, ACP5, TRIB2, LAT, PTGER2, CTNNA1, CXCR3, RUMY3, PLAT, LRIG1, CSF2, CSGALNACT1, KIF26B, FOSL2, GPR25, ICOSLG, SLAMF7, PDE9A, ITGAX, IFIT3, SMOX, DAPK1, SPSB1, IRF8, EGR3, DUSP5, RGCC, GMPR, TNIP3, PDE4A, CTLA4, SNX9, NRP2, TNS3, CYP1B1, TNFSF4, TNFSF11, COL6A2, NAMPT, GPR171, IL4I1, MAF, IL33R, FLVCR2, NIBAN2, CXCR6, NEBL, TMCC2, RASAL1, CDK5R1, GNAI1, TNFSF10, KIAA0513, CSF2RB, RNF213, GPR68, FBP1, NUAK2, SLC2A3, CPT1A, PLIN2, SERPINB9, CD80, GRAP2, IQGAP2, AFAP1L2, SYTL2, MCOLN2, CPM, ASIC1, EPS8, PDLIM1, CCL20, CHD7, GZMB, ECHDC3, EPDR1, CCR5, PLEKHA7, CIITA, HVCN1, TIGIT, SMAD3

Column: mmc5.xlsx-IndirectTargets_48h-Gene_symbol
Caption: two replicates (irreproducibility discovery rate [IDR] analysis [Li et al., 2011], q < 0.1; **Table S4**)  Table S4. HIC1 ChIP-Seq Data, Related to Figure 4
Genes (656): ADGRG5, STMN1, PSTPIP2, CCL22, SQLE, HPGDS, TUBB6, ANXA9, NCDN, PHTF2, IFT57, LRRC28, CHLSN, CCDC112, NSMF, RRAS, TCEAL1, ZNF581, WDR76, HERC2, DOCK1, ANKEF1, SLC27A2, NCR3LG1, SHISA9, GPX1, PLD6, GNB4, CAMSAP2, SLC2A4RG, KICS2, DPYD, PAK1, DFFA, PEX2, MSRB2, PABIR2, CXCL10, CDC42EP2, CCR1, AFDN, CCDC82, KIFC2, CARF, SUPT6H, SLC2A8, HLA-F, TNFRSF10B, SLC43A1, SMIM19, HLA-DRB1, TTLL1, BCAP29, OFD1, MYO1D, TLCD1, RUVBL2, STX12, SYNJ2BP, SDCCAG8, TRAM2, PPARG, ERN1, ITGA6, ERMARD, AHI1, FAH, SEMA4A, TFR2, CHN1, DEPP1, GLRX, PPM1F, ZSWIM4, ARRB1, TTLL3, GLT1D1, HES6, CDYL2, TOMM40, MIIP, ADD3, RAB4B, RHOB, MAP7, HLA-DMB, XCL1, COL6A1, PPP1R35, SYK, IFIT5, SLC66A3, PAQR7, PWWP2B, TAGLN3, SPNS3, TSPAN13, GPRASP1, NPC2, TBC1D2, GNG8, LY75, PLN, R3HDM2, MMP2, HGSNAT, UTP20, ZNF569, NCBP3, RHOV, OAS3, VAMP4, MAP6D1, MELTF, GABBR1, PROSER2, CHEK2, DBH, CEACAM21, GZMA, SERP1, CBLN3, NKD2, ADPRH, LUC7L3, PHKA1, ARHGAP33, EXOSC4, CASKIN2, VAMP2, IBA57, REL, ENC1, IFIT2, CXorf65, TMOD2, IPPK, ZNF841, EPHA1, S100A4, SGO1, CARD16, ALDOA, RBSN, C21orf58, ENO2, AK4, GDF11, RHPN2, DDX60L, CAT, AIM2, TTYH2, SRD5A3, ORMDL3, ALDH1B1, CD160, PDE6G, TASOR2, ARHGEF12, CPNE7, TUBA4A, JAML, PYCR3, CCDC50, UAP1, PSEN2, CD79B, RNF157, RBM19, PLA2G2C, CD48, ACBD4, NEFH, SNX10, ADAM9, PDE6B, HLA-A, DENND5A, OPTN, TEAD3, SGTA, KHDC4, PCSK7, CBFB, CEACAM1, RAI14, RAB11FIP4, GGH, TMEM187, COL3A1, ACCS, KISS1R, CXCL9, MGST3, PEBP1, CD47, LMLN, C15orf40, PNISR, ZNRF2, NPDC1, ZNF785, ITGB1BP2, MATCAP1, CHCHD6, PRRT3, PRSS23, AFMID, PRMT2, VPS8, IL18RAP, CTXN1, TMEM121, IZUMO4, B3GALT4, TSPYL5, TTLL11, RIC8B, PUS1, FMOD, PTGR1, ATP6V1E2, SLC25A24, UCHL1, ZNF287, HERC5, TMEM80, HSD11B1, TIMM8B, PPARGC1B, MPP1, DHFR2, FRA10AC1, FASN, POLR3C, FXN, KIFC3, DDX60, TBC1D5, HIP1R, RPUSD1, HEMGN, ELK4, PODXL2, HEMK1, YPEL3, DDX28, GOLGA3, NEU1, ETV7, CTSH, PHLPP1, CYTH3, AKAP12, MSANTD2, ZNF529, COMMD7, GPC2, JUN, TFB2M, PLEK2, GBGT1, SLC38A12, MXD3, SETD7, CRIM1, MDN1, SAMD3, THBS3, TTC38, AGRN, MRPS22, UBE2E2, MPDU1, CCDC71L, POLR1A, TET2, MTF1, ABL2, SSH3, CREBZF, SNX8, BOP1, MLLT11, PTMS, SERP2, ABCA7, ERP27, PTPN12, ZNF226, HPF1, DPCD, WDFY4, AIFM2, SAMD9, PARVB, HNRNPH2, MYH10, COMMD10, HLA-DMA, TEX261, LMO4, SLC33A2, HERC6, MRNIP, DHCR24, E2F1, IDNK, POLRMT, HDAC6, TGIF1, SH3YL1, GLB1L2, MPV17L2, PTAR1, SPHK1, FAM111A, BRICD5, UGCG, CHML, GOLM1, CXCL8, ZNF397, ZNF823, SPART, PHEX, TLCD3A, SLC25A40, RYR1, PABPC1L, RDM1, ANKLE1, STAG3, CSRP2, ESRP2, EEF2, PRRC2C, BMERB1, CARD9, C20orf204, TOR4A, DIAPH2, ABTB1, UCK2, MCAT, IL2, ZNF704, NAAA, XPNPEP3, DSN1, LGALS3, RIGI, GPR65, H2BC9, ERMN, ADNP2, HSF2, SERPINB1, CKB, ZNF266, PLAGL1, CYB5D1, CCDC70, LZTS1, CCNG2, PUS7, ZNF711, HLA-DPA1, SLC2A6, RPL36A, TOP6BL, CYP27B1, PYCR1, PNMA8A, NAT14, PPP1R3F, TNFSF13B, NOD1, MCRIP2, REG4, SFXN4, NR2F6, URB1, CARMIL1, COL1A2, ZFP62, B2M, LCOR, ECI2, KIF5C, ZNF846, FAM43A, XAF1, CDKN2D, THEM6, ACSS2, ATP11A, BRME1, RASGRF2, PIMREG, DDX39B, HSPA1L, EPS8L2, NCLN, PIK3CG, BMPR2, MOCS3, CAPRIN2, BAG2, ALDOC, PXYLP1, TMEM204, CD274, CALHM2, KIF5A, EPSTI1, TEAD4, ZDHHC4, DENND11, PCIF1, PLOD1, TMEM33, SESTD1, SECTM1, POMC, IGSF3, MACF1, GHDC, F2R, FARSA, PHF7, PTDSS2, TUSC3, NEIL3, GZMH, RSRP1, PARP12, PFKM, SLC27A4, GJB6, NSG1, PIGF, PHF1, TPRG1, LYPD3, CD8B, IL1R2, SLC12A2, ENO3, VCL, ENTPD5, TIMP1, SLC14A1, CCL17, STX3, CDR2L, MAL, EPM2A, LEAP2, LONP1, PHLDA3, MDM4, REEP2, URB2, MDM2, CREB3L3, MYL12A, ZMYM1, EIF4E3, HPSE, ZNF600, SYPL1, CNOT12, DENND10, BTN3A1, ABT1, ZNF169, VAMP5, ACTR6, FBXW9, SNX30, TFRC, PMF1, PPP1R3E, VMP1, TOMM34, SLC19A1, NOC2L, SMIM10, PHACTR2, LYN, PCMTD1, AHNAK, KLHL18, JAKMIP1, KCNJ15, GAB3, UQCC5, TAPT1, SFR1, SANBR, HGH1, NLRP6, CD226, SPR, MMACHC, LRRC75B, DDI2, ACOX3, RHOBTB2, ZNF786, PPFIBP1, PYCARD, SMURF2, RBM43, ABAT, PGAM5, FARP2, ISM1, GCNA, TRIO, DCAF16, FAM120B, FKBP1A, HAGHL, STX17, TPM2, SMKR1, ISG20, SLC12A8, CKAP2L, SESN1, NPAS2, KNTC1, ACACA, PLEKHB1, IFI44, RLN2, TNFRSF21, NEXN, RTL6, STMND1, CREG1, STK17B, LAIR2, ADRA1B, SPP1, YBX3, PCED1B, FMNL2, ADAMTS3, CGREF1, DHX58, CCDC14, IDUA, GPR18, HPDL, NPTX1, IL9R, CD1C, PLTP, DHX33, ITPR2, DIRAS3, SLC38A5, WARS1, TSLIG3A, PMP22, TSTD1, SYNGR2, C2orf68, SENP7, AHCY, SLC39A3, RAPGEF2, MTMR10, ELOA, EDRF1, WIZ, GSTM3, TIPE3, ZDHHC2, TRAPPC6A, NDST1, BEND5, CYBRD1, IGFBP4, ERCC2, MATK, SHF, SPINK2, SUSD4, COL8A2, FHL3, UROD, ACADVL, CABLES2, POP1, HEG1, RAB3A, GAL, SAPCD2, EPM2AIP1, PES1, S100A5, STMN3, ZNRF1, SERPINH1, SLC46A3, MYC, TSPOAP1, NIPA1, ADORA2B, HNRNPU, TMEM150A, E2F7, KLRD1, RIPK2, PAN2, ENTPD4, CST3, LRP6, BTN3A2, ZNF83, AMT, YPEL2, CYP4V2, DNAAF5, NRSN2, POLR2F, PIP5K1B, IL1B, SPRY2, SMO, NMRK1, NLE1, MITD1, IP6K1, ITPRIPL2, GCK, KATNB1, PDE1B, TBL1X, HLA-DRA, ODC1, PCDH12, RNPC3, OGT, KLF5, CEP44, PDE7B, TSPAN4, LPGAT1, IL1A, TCEAL3

Column: mmc5.xlsx-IndirectTargets_72h-Gene_symbol
Caption: two replicates (irreproducibility discovery rate [IDR] analysis [Li et al., 2011], q < 0.1; **Table S4**)  Table S4. HIC1 ChIP-Seq Data, Related to Figure 4
Genes (231): MRPS22, PMP22, CTH, ZSWIM6, OTUD1, KDM6B, HLA-DRB5, CSRP2, MAPRE2, BMERB1, ABCD2, ITPRIPL2, EGR1, HSPA1B, NCR3, RBMS3, PTGR1, CCL3, SPINT1, KBTBD8, CRIM1, MCTP1, EVI2A, CIMIP2B, CEACAM21, RTN2, TPRG1, ARRB1, TEAD4, LPAR6, DIRAS3, EDA2R, SEMA4A, IGFBP4, GPR65, PHLDA3, TMEM50B, CXCL8, SPRY2, ETV3, CLIP2, PTGER3, PROCR, MYO1D, CTSH, KLRC1, PRR33, ANTXR2, JAKMIP1, AIM2, SHF, RHOB, SRSF8, H2BC11, ZNRF1, ALDH1L2, IL23A, AFDN, CXCL9, TFPI, HERC5, MAT2A, DYNLL1, PRRX2, TET2, IRAG2, CCNB1IP1, SYK, CYB5R2, ABAT, CALCRL, ISM1, DMD, TCEAL3, ENC1, VIPR2, PRKCA, STMND1, MAL, STAP1, CARD9, TSPAN2, PCDH12, PGGHG, PKNOX1, TCP11L2, CSF3R, LMCD1, PLAAT3, CD160, TSPAN13, LAIR2, NUDT7, PNMA8A, COL1A2, NFIL3, LHFPL6, SANBR, PRSS23, HLA-DRA, DPY19L2, CD69, HPGDS, FAM111B, CTSW, RASGRF2, TRAM2, ERN1, SESN1, ICAM5, SLC27A2, ANXA1, FBXO27, KLRD1, WDFY4, STX1B, CC2D1B, RAMP1, TBC1D8, MACF1, HLA-DRB1, LYPD3, INTS6L, OSBPL6, PRCP, SRGAP3, CCL22, NCR3LG1, TIPE3, IGF2BP2, SPINK2, KLK1, SPATA32, ADAMTS7, PHACTR2, CHN1, NARS2, HLA-DPA1, CYP2S1, PSPH, MSANTD2, FAAH, PLEKHH3, SIPA1L2, FOSB, IL1R2, PPFIBP1, TMOD2, RNF19A, MAP7, PHEX, FOXA1, TPK1, P4HA1, PDE7B, NR1H3, CD8B, XCL1, NPDC1, TNFRSF10B, NR4A3, PIP5K1B, SRD5A3, CMTM1, ZC3H12B, EDN1, XCL2, H2AC6, HACL1, DACT3, SLAMF6, HSD11B1, KLRC2, MSI1, APLP1, HRAS, EPHA1, ETV7, SNX30, IL18RAP, ZNF704, SRSF2, CEND1, CREB3L3, TUBB4B, PPP1R14A, GLS2, CKB, FMOD, KCNH4, CD200, GPR18, PHLDB2, ADPRH, IL9R, TSPAN4, GIPR, STARD4, NCOA5, MAST1, ARHGEF40, LRRC8B, NCF2, FLT4, CLEC2B, BSPRY, PDE6G, REL, CRADD, H2BC12, PLN, PHTF2, CCDC50, KANK3, HLA-DPB1, FAM43A, AKAP12, PLA2G2C, ZNF80, SLC12A8, TSPAN18, GNG8, IL2, ELAPOR1, TMEM156, TSPAN15, AHI1, RFC1, TGIF1, CD40LG, MT1E

Column: mmc3.xlsx-iTreg_DE_TFs-Common_TFs_DE_in_both_iTreg_and_Th17
Caption: TFs were DE only in the iTreg or Th17 cell subsets, respectively (Figure 1E; **Table S2**)  Table S2. TFs among iTreg DE Genes and TFBS on Their Promoters, Related to Figure 1
Genes (78): ASB2, PDLIM1, MAFF, RBPJ, IRF1, NR4A3, KAT2B, NR4A1, LBH, JUNB, STAT4, FOXP4, SATB1, PCGF2, NFKBID, NFIX, RORA, ID3, KLF4, IRF2, JAZF1, BHLHE40, POU2AF1, FOSL1, AHR, LMCD1, MAF, STAT1, BATF3, IKZF4, PLAGL1, JUN, SBNO2, RB1, SIRT1, FOSL2, TLE2, TAF4B, TBX21, BCOR, VDR, ELL2, RORC, SKIL, BASP1, BCL6, EGR3, ATF3, SMAD3, ARID5B, GFI1, KLF10, BCL3, ARID3B, KLF2, NR4A2, KLF7, KLF11, ID2, AFF3, IKZF3, IRF8, RUNX1, CBX4, CCND1, SMARCA2, HIC1, ETV6, ZBTB32, SMAD7, IRF7, EPAS1, PTTG1, FOXP3, TSC22D3, RARG, CAVIN1, PYCARD

Column: mmc3.xlsx-iTreg_DE_TFs-Unnamed_20
Caption: TFs were DE only in the iTreg or Th17 cell subsets, respectively (Figure 1E; **Table S2**)  Table S2. TFs among iTreg DE Genes and TFBS on Their Promoters, Related to Figure 1
Genes (149): MEF2D, ZNF189, CEBPB, SMAD1, ZSCAN32, BCL11B, ATF7IP, NRIP1, NDN, ANKRA2, MAFG, DEPDC1, ATF5, SOX4, ZNF24, ZNF93, ZBTB25, MBD2, REL, ZFP36L2, NR1D2, PKNOX1, NMI, ZNF37A, TRIP13, TFCP2, GTF2H3, SREBF1, ELK4, SP140, KDM5B, TP53, DDIT3, ANKRD61, CCNT1, MEOX1, PLAGL2, NFATC4, PBX4, MYBL1, NFATC2, ZKSCAN5, KLF12, PRDM10, LITAF, LCORL, POU2F1, HEXIM1, NR3C1, TGIF1, ZNF33B, SSBP3, LCOR, MSL3, MTF2, POU6F1, GATAD2B, LMO4, XBP1, HDAC4, HDAC7, NAB1, HBP1, PTGES2, BTAF1, ZNF202, NOLC1, SCML1, DDX20, PHC1, RFXAP, STAG1, TRANK1, SERTAD1, CBX2, GABPB2, ZNF253, WDR77, PBXIP1, CREM, HDAC5, PHTF1, REXO4, ARNT, ETV3, GMEB1, PHF1, ZBTB7B, BRCA2, SRSF2, TAF1B, REST, ZNF154, GTF2I, YAF2, THAP7, NFKBIA, MXD1, CSRNP1, ZNF382, CREB3L3, UBE2V1, SFR1, SCAI, NFAT5, MAML2, CITED2, TADA2A, MYBBP1A, ZFP36, L3MBTL2, E2F5, ZBTB18, HMGA1, ETS2, NPAT, MXD4, HMBOX1, CTNNB1, TFDP1, CARF, TRERF1, ATN1, RUVBL1, IRF2BP1, PLAG1, ZBTB14, SMAD5, RCAN1, AFF4, ZFP36L1, GZF1, NFE2L3, HOMEZ, CALCOCO1, TAF6L, PHC3, TCF19, ZKSCAN8, ZNF165, LEF1, FEM1C, BMAL1, LPXN, EGR1, HOXB2, ZNF45, SNAPC5, RPL7L1

Column: mmc3.xlsx-iTreg_DE_TFs-Unnamed_31
Caption: TFs were DE only in the iTreg or Th17 cell subsets, respectively (Figure 1E; **Table S2**)  Table S2. TFs among iTreg DE Genes and TFBS on Their Promoters, Related to Figure 1
Genes (84): NFATC1, RFX2, E2F8, FLI1, GTF2H2, E2F2, ZEB2, FBXO15, NAB2, ZBTB18, TSHZ3, POU2F2, GRHL1, AJUBA, HIVEP1, FOSB, ETV5, GTF2IRD1, NFKBIZ, KLF6, GATA3, SEPTIN10, WWC1, FOXO1, RBFOX2, IFI16, ELF3, AFF1, DBP, RXRA, EGR4, ARID5A, BATF, PCBP3, GRIP1, MAML3, PPP1R13L, TFEB, KLF3, ANKRD55, BCL11A, TCF7L2, VAV1, CIITA, PPARG, ZBTB20, STAT3, DACH1, PRDM8, ZNF219, CUX2, NLRC5, ID1, SPI1, MEF2C, STAT2, AEBP2, ABTB3, IRF4, ATXN1, HES1, ZHX2, TEAD4, GLIS2, ASCL2, RBPMS, IRF9, TRIM22, SNAI3, ZSCAN31, PRDM1, CDKN2C, TBL1X, NFIL3, NOTCH1, CDKN2B, MYB, HOPX, HDAC9, TRIM25, NR2F6, ELL3, EGR2, IKZF2

Column: mmc3.xlsx-TFs_Overlap_iTreg_Th17-73_iTreg_up
Caption: TFs were DE only in the iTreg or Th17 cell subsets, respectively (Figure 1E; **Table S2**)  Table S2. TFs among iTreg DE Genes and TFBS on Their Promoters, Related to Figure 1
Genes (73): TGIF1, HDAC5, NFATC4, MXD4, CTNNB1, SMAD1, CCNT1, BMAL1, HEXIM1, HDAC7, CREB3L3, BTAF1, PHC1, PLAG1, HMGA1, MEF2D, PBX4, ATN1, ZBTB25, MBD2, SMAD5, LCORL, ZNF165, ZNF24, AFF4, GTF2I, ATF7IP, SP140, ZFP36L2, REST, CREM, SERTAD1, ANKRA2, MXD1, SOX4, NAB1, LPXN, HOXB2, PHF1, PRDM10, MAFG, ETV3, EGR1, LCOR, NRIP1, PHTF1, YAF2, SSBP3, ZFP36L1, NR1D2, PHC3, GATAD2B, FEM1C, ANKRD61, LITAF, NFAT5, NR3C1, CSRNP1, ELK4, ZBTB18, HBP1, ZKSCAN8, KDM5B, E2F5, DEPDC1, NFKBIA, UBE2V1, HMBOX1, REL, MTF2, SREBF1, POU2F1, PLAGL2

Column: mmc3.xlsx-TFs_Overlap_iTreg_Th17-73_iTreg_down
Caption: TFs were DE only in the iTreg or Th17 cell subsets, respectively (Figure 1E; **Table S2**)  Table S2. TFs among iTreg DE Genes and TFBS on Their Promoters, Related to Figure 1
Genes (73): L3MBTL2, SNAPC5, ZNF382, SCML1, CARF, PKNOX1, NMI, DDIT3, TFDP1, ZNF202, ARNT, LMO4, XBP1, TAF1B, NPAT, TRERF1, MAML2, TAF6L, TRANK1, GABPB2, THAP7, TADA2A, WDR77, ZKSCAN5, GMEB1, RFXAP, TCF19, NDN, SRSF2, TFCP2, MSL3, RCAN1, POU6F1, ZSCAN32, GTF2H3, CEBPB, ZNF154, NFATC2, GZF1, BCL11B, ATF5, REXO4, ZNF93, MYBL1, PTGES2, ETS2, DDX20, ZNF253, NFE2L3, HOMEZ, IRF2BP1, ZBTB14, MYBBP1A, SFR1, KLF12, RUVBL1, LEF1, CBX2, BRCA2, SCAI, ZNF45, ZNF37A, MEOX1, CITED2, TP53, NOLC1, ZNF189, HDAC4, RPL7L1, ZBTB7B, ZNF33B, STAG1, TRIP13

Column: mmc3.xlsx-TFs_Overlap_iTreg_Th17-42_Th17_up
Caption: TFs were DE only in the iTreg or Th17 cell subsets, respectively (Figure 1E; **Table S2**)  Table S2. TFs among iTreg DE Genes and TFBS on Their Promoters, Related to Figure 1
Genes (42): TRIM25, FOXO1, ZNF219, GTF2H2, FLI1, RBPMS, TFEB, ELL3, HES1, EGR2, ZBTB20, IRF9, BCL11A, IFI16, IRF4, BATF, GRHL1, STAT2, AEBP2, PPP1R13L, ID1, HIVEP1, RFX2, NLRC5, DACH1, FOSB, VAV1, GLIS2, GTF2IRD1, NOTCH1, NFKBIZ, SPI1, ARID5A, ETV5, KLF6, STAT3, ZBTB18, GRIP1, PCBP3, AFF1, RBFOX2, NR2F6

Column: mmc3.xlsx-TFs_Overlap_iTreg_Th17-30_Th17_down
Caption: TFs were DE only in the iTreg or Th17 cell subsets, respectively (Figure 1E; **Table S2**)  Table S2. TFs among iTreg DE Genes and TFBS on Their Promoters, Related to Figure 1
Genes (30): ZHX2, POU2F2, MAML3, IKZF2, RXRA, ZEB2, HDAC9, MEF2C, CIITA, CDKN2C, SNAI3, TBL1X, EGR4, AJUBA, ABTB3, GATA3, CUX2, FBXO15, KLF3, E2F2, PRDM8, TCF7L2, MYB, ATXN1, ZSCAN31, DBP, E2F8, NAB2, NFATC1, ANKRD55

Column: mmc3.xlsx-TFs_Overlap_iTreg_Th17-32_Th17_up_and_iTreg_up
Caption: TFs were DE only in the iTreg or Th17 cell subsets, respectively (Figure 1E; **Table S2**)  Table S2. TFs among iTreg DE Genes and TFBS on Their Promoters, Related to Figure 1
Genes (32): BCL3, IKZF4, RUNX1, BCOR, ARID3B, MAFF, LMCD1, SKIL, FOXP3, FOSL1, BASP1, ELL2, RORA, PCGF2, BHLHE40, TBX21, JUNB, KLF10, ATF3, CAVIN1, RBPJ, FOSL2, PLAGL1, VDR, SMAD7, TLE2, KLF7, JUN, ETV6, IKZF3, BCL6, FOXP4

Column: mmc3.xlsx-TFs_Overlap_iTreg_Th17-13_Th17_down_and_iTreg_down
Caption: TFs were DE only in the iTreg or Th17 cell subsets, respectively (Figure 1E; **Table S2**)  Table S2. TFs among iTreg DE Genes and TFBS on Their Promoters, Related to Figure 1
Genes (13): IRF2, CCND1, POU2AF1, SATB1, PYCARD, AFF3, RARG, LBH, CBX4, KLF2, JAZF1, KAT2B, SMAD3

Column: mmc3.xlsx-TFs_Overlap_iTreg_Th17-9_Th17_down_and_iTreg_up
Caption: TFs were DE only in the iTreg or Th17 cell subsets, respectively (Figure 1E; **Table S2**)  Table S2. TFs among iTreg DE Genes and TFBS on Their Promoters, Related to Figure 1
Genes (9): NFKBID, ZBTB32, HIC1, PDLIM1, NR4A1, NR4A2, EPAS1, GFI1, STAT4

Column: mmc3.xlsx-TFs_Overlap_iTreg_Th17-10_Th17_up_and_iTreg_down
Caption: TFs were DE only in the iTreg or Th17 cell subsets, respectively (Figure 1E; **Table S2**)  Table S2. TFs among iTreg DE Genes and TFBS on Their Promoters, Related to Figure 1
Genes (10): BATF3, SMARCA2, RB1, SIRT1, KLF11, TAF4B, MAF, ARID5B, AHR, KLF4

Column: mmc3.xlsx-TFs_Overlap_iTreg_Th17-12_Th17_up_and_Th17_down
Caption: TFs were DE only in the iTreg or Th17 cell subsets, respectively (Figure 1E; **Table S2**)  Table S2. TFs among iTreg DE Genes and TFBS on Their Promoters, Related to Figure 1
Genes (12): PPARG, TRIM22, CDKN2B, HOPX, NFIL3, PRDM1, ELF3, SEPTIN10, ASCL2, TEAD4, WWC1, TSHZ3

Column: mmc3.xlsx-TFs_Overlap_iTreg_Th17-6_Th17_up_Th17_down_and_iTreg_up
Caption: TFs were DE only in the iTreg or Th17 cell subsets, respectively (Figure 1E; **Table S2**)  Table S2. TFs among iTreg DE Genes and TFBS on Their Promoters, Related to Figure 1
Genes (6): ASB2, IRF8, NR4A3, NFIX, TSC22D3, RORC

Column: mmc3.xlsx-tfbs_6h_dn-Factor_name
Caption: TFs were DE only in the iTreg or Th17 cell subsets, respectively (Figure 1E; **Table S2**)  Table S2. TFs among iTreg DE Genes and TFBS on Their Promoters, Related to Figure 1
Genes (43): STAT6, DBP, KLF3, BCL6, TP53, ID1, POU2AF1, MEOX1, NFAT5, IRF7, REST, EGR1, GTF2I, MAF, E2F2, MYC, HMGA1, IRF8, JUNB, JUN, SATB1, TEAD4, RFX2, MAFG, HOXB2, STAT3, GRHL1, TFEB, TBP, HES1, TFCP2, FOXO1, TBX21, HIF1A, STAT4, SPI1, IRF2, POU6F1, IRF9, POU2F2, POU2F1, ZBTB14, FOXP3

Column: mmc3.xlsx-tfbs_72h_dn-Factor_name
Caption: TFs were DE only in the iTreg or Th17 cell subsets, respectively (Figure 1E; **Table S2**)  Table S2. TFs among iTreg DE Genes and TFBS on Their Promoters, Related to Figure 1
Genes (54): TEAD4, RARG, EGR1, ETV5, EGR3, STAT5A, ETV3, SOAT1, HES1, NR4A2, GTF2IRD1, SMAD5, E2F2, HIC1, TFEB, XBP1, PRDM1, IRF1, STAT1, RFX1, MAF, BHLHE40, IRF9, BCL6, HIF1A, NR3C1, HINFP, NFKB1, KLF3, MYB, ZBTB14, DBP, RXRA, ELK4, NFE2L2, TBX21, ETV7, HOMEZ, ELF3, TP53, IRF2, CEBPB, EPAS1, JUN, GRHL1, CUX2, REST, ATF3, STAT3, FLI1, STAT4, GTF2I, SPI1, MYC
